Paper: PMC13577361
Source: Rummagene, which extracts columns of genes from supplementary tables. Genes are given as human symbols even where the study used another organism, and not in the table's order.

Column: pone.0344957.s005.docx-0-Gene
Genes (64): AIFM1, AKT3, APAF1, APPL1, BAK1, BAX, BMF, BNIP3L, BOK, CASP1, CASP10, CASP2, CASP3, CASP4, CASP5, CASP6, CASP7, CASP8, CD14, CHMP2A, CHMP2B, CHMP3, CHMP4A, CHMP4B, CHMP4C, CHMP6, CHMP7, CHUK, CRADD, CYCS, DFFA, DFFB, E2F1, ELANE, FADD, FAS, FASLG, GSDMD, GSDME, GZMB, HMGB1, HMGB2, IGF1, IL18, IL1A, IL1B, IRF1, IRF2, LY96, MLKL, PPP3R1, RIPK1, RIPK3, TFDP1, TICAM1, TLR3, TNF, TNFRSF1A, TNFSF10, TP73, TRAF2, UACA, UNC5B, YWHAE
